Source: Rummagene, which extracts columns of genes from supplementary tables. Genes are given as human symbols even where the study used another organism, and not in the table's order.

Genes (1310): ITSN1 CHST15 P2RX7 HAS2 PYCR1 KYNU PDIA6 BCKDK CTLA4 LPCAT3 MLKL CCL23 TCEAL9 TMTC2 CSF2RB VCAN ECHDC3 RNF149 NPL MPIG6B PDK4 GNAI3 MDM2 ACTR3 ZWILCH PCNA SNX9 HMGN5 GDE1 PARPBP H2AC16 TUBB RAB32 MPO EIF2S1 EDNRB HBG2 MLH1 VASP CTSL PACSIN2 SLITRK4 KREMEN1 PLEKHG2 FKBP2 PPBP GINS2 ABCA1 HK3 TMEM176A TNFRSF10C GLT1D1 CFI UACA SPRED2 GTSE1 STRIP2 TRIB1 LRG1 RELB NUSAP1 GPR84 CDT1 PHLDA1 MMP8 AICDA CTSH CCRL2 SRP54 DDX21 THBS1 IFNGR2 MUC1 MAF LRP8 VCP KIF18A TUBB4B NUP62 CENPW ITPRID2 TKTL2 FNDC3B CCDC150 IGF2BP3 TIPIN FOXB1 TPX2 MPP1 LILRB1 CCT6A DEPDC1 SFMBT2 ACSL5 KIF1B STON2 TLR8 SCARF1 GCKR PPIL1 CXCR6 ALDH1A2 KDELR1 CYBB C4orf46 CLIC4 H2BC15 YBX1 CLEC4E E2F8 TMEM150B BRCA1 CTSD CD180 ACOT7 MTFR2 SLC35F2 VSIG10L RACGAP1 FUT4 CDK2AP2 HIGD1A HASPIN FKBP5 CLMN ERP44 BTG3 SAMSN1 KCNK5 XK SIL1 MELK TMEM176B TNFRSF18 ICAM1 CCNE1 PYGL HMGCR CDC42EP2 GNG5 NFKBIZ SIGLEC11 TRMT10A P4HB CDCA8 GINS1 GTF3C6 SLC25A24 ADAM9 GGH ALOX5 TYMP HCK SNX18 EHBP1L1 SPATA6 WARS1 HBD TSPAN17 IQGAP3 IGFBP6 PSTPIP2 VIM LACC1 KMT5A RRBP1 BCL6 CENPI SURF4 HJURP GINS3 SCCPDH RFK HECW2 KIF15 LUZP1 HYOU1 MFSD2A FAM241A LRRC42 ARHGAP11A FPR2 DTNBP1 H2BC21 TCIRG1 PSMD1 RNF19B PROS1 MT1G SLC25A19 C3AR1 C1QB AURKB KIF11 BACH1 FRMD4B OR7A5 MCM2 COL24A1 HRH1 RFC5 SGMS2 YTHDF2 LMAN1 SLC39A6 NAMPT ZNF746 KIFC1 DHCR24 ACAA2 TMEM255B LDHA KLF11 FAM174A SBNO2 FAM151B KCTD12 PRF1 CD9 TSPO ARPC5 TSHZ3 HOXA1 TIMELESS SPAG5 HNRNPAB TXLNA ORC6 PLA2G4A TXN AURKA NDFIP2 LYRM1 ADGRE5 CEBPD ITGB1BP1 ADPRH GPR27 GDAP1 NDUFV2 SLC1A5 DYNLT5 MAPK6 SLC12A8 GADD45GIP1 IQGAP1 MARCO RBM42 SRGAP1 AGPS HRH2 TMEM70 MTHFD1L TRIP13 SLC11A1 FAS RGL1 SPATS2L GAS2L3 FAM89A H2AC13 ATPSCKMT FBXO5 TUBA1B MAPK11 SELENBP1 TTK MND1 GPX1 ITGAX UBXN8 CPD SLC2A8 DDAH2 ARID5B NEK2 ETFA UBE2D1 NEDD4L TRPM4 VWCE ANKLE1 PLPP3 ETFDH SLC39A14 ZNF438 ZSWIM4 CCT5 TUBG1 POLQ CCNE2 SH3BP5 KRAS IMPA2 ADGRE2 CAPZA1 S100A8 SPCS3 CLTA IL10RB HAMP CENPU KSR1 NACC2 ADGRG3 HSP90B1 TUBA1C CENPE GYPB SLC25A37 STAB1 BUB1B ZNF687 NLRP6 ABCB9 MITF PPP2R1B SIPA1L2 CCL3 PIR UBASH3B CLPB FLVCR2 FBN2 PDIA4 CD151 ADD2 TIMP2 ASGR1 NCAPG ARPC5L SDSL FBP1 CTTN PCBP1 LMNB1 SHCBP1 WSB2 AIFM3 FZD5 ACSL4 EPB41L3 MAPK12 LRP1 PREX1 MARCHF1 RAB7A TRPS1 DNAJC3 LILRB4 RNF135 CADM1 SNCA CNDP2 NKAPL CEP15 PCTP FCGR1A MVP CDCA2 CDC25A RTL8C GPR162 SLC1A3 STX12 CENPM TRMT6 NOP16 USB1 FAM20A PPP1R3B UPP1 CDC6 SLC16A1 MFSD1 SH3BP2 PTGES MTX1 LACTB DDX59 LIPM PLOD1 HIP1 MT1H ZMPSTE24 SELP MTARC1 SLC4A1 NFE2 RYR1 BCL2L1 SLC6A12 SEC14L1 EGF GZMB UBE2A PSMD8 SLC2A6 TNNT1 CPSF3 GPN3 FAM114A1 C1QA ZW10 LILRB3 ZBTB32 MAP3K20 ACOXL ASGR2 TLR2 EMP2 PRKAR1A STIP1 STIL YWHAG SMAD1 CEBPB ACP2 LRRCC1 TNIP3 POLE4 RFC2 SLC12A9 SLC71A1 CIBAR2 TWSG1 MKI67 RHAG GSTO1 PLA2G15 CHEK1 HSPA14 CASP5 IFITM10 CYFIP1 KRT7 SMIM15 NRDC TCP1 CCNB1 ZWINT SLC31A1 DCTPP1 CNTLN MPV17L EFHD2 SLC9A8 SEC24D CARS1 DSC2 TMEM33 CD80 LGALS1 TFRC TIMP1 MERTK ELOC CDC45 FMNL2 CHAC2 HSP90AB1 HSPA5 GMNN UAP1L1 C1QC NTAQ1 SLC30A1 GLDN SLC7A5 RAB27A LRRK2 RRAS MYDGF LILRA6 PRDM1 NCF1 MAN1A1 FAIM2 EOGT HDGFL3 VWA5A CPT1A PDZK1IP1 MARCHF2 CHAF1B GCH1 SLC26A4 ST6GALNAC1 NDUFC1 CRELD2 LONRF1 IFNG DRC4 SLC36A1 FAR1 FURIN RNASE3 DEPDC1B SERPINB1 TMEM144 DMXL2 IL10 TIFA HIF1A MCM10 AK4 DOCK4 FKBP4 LYN RIPOR3 HSD17B12 ANLN GABPB1 TMEM38B GCA ELOVL7 WDHD1 GYPA C3orf70 ADAM17 LMNA CLEC6A HROB SNRNP25 PLS3 CTNNA1 H3C8 SYT11 BMAL2 BLM ANKRD28 PLPBP CAPZA2 CENPN UBE2C FGFRL1 RIPK2 FERRY3 ATP8B3 CTSB SMOX NUPR1 UQCRC1 ATP6V0B POLE2 GPD2 FGD6 CD58 LPL MYD88 GNGT2 CD63 LRRTM2 GNA15 BEND3 CDC25C F2RL1 ELMO2 ARF4 GPR171 ACADVL ICMT PRKAR2B BID GAS7 SRGAP2 HCCS PPP4C RHOB GALNT5 ABHD2 HSBP1 TNFAIP2 SOCS6 TP53INP1 DNAAF1 DTL ACSL1 ETV7 CDCA3 BCAT1 ZFP1 BUB1 KIR2DL4 SLC43A3 ANKRD22 UCHL1 SQOR MCM6 SOD2 TDRD9 ANKRD50 ORC1 TBK1 LAG3 CEP55 MCMBP GALNT1 PTTG1 CENPO ETV5 PSMD14 CD36 UGCG NMI FKBP1A RRM2 PRDX3 SLC8A1 HSD17B4 AHR ENTPD1 PIM1 SIGLEC10 STX11 NAA20 DCAF12 PLOD3 TANK ANP32E ETV6 TRIM10 MTHFD2 CCNB2 MCOLN1 LILRA1 FAM89B UBE2J1 PPP1R17 ACVRL1 SNX5 PTGER2 PIK3AP1 FCHO2 HM13 DCLRE1B JPT1 CDK1 TRPM2 DOK3 PARP9 SPC25 VPS37C GMPPA KLF6 CLEC1B NRAS CPEB4 SLC15A3 PRDX1 ATP6V1B2 FES INSL3 HSD3B7 RCAN2 CD163 AHSP GLA SLC39A8 ST6GALNAC3 HMMR IL21 EMP1 CHI3L1 CA1 DOCK5 MCM4 FANCI PCLAF PEG10 NQO2 SMS MBOAT7 MAPKAPK2 FADS1 KBTBD8 IL2RA EBI3 PDGFRB LAPTM4B BIRC5 GNS MTRF1L CCDC88A TFE3 CYRIB TBC1D8 RNASE2 TMEM97 RPN1 PLIN3 GALE TRIM36 KCNK13 PEAK3 SULT1B1 PCYT1B PLTP TXNL1 QPCT LIMK2 HAT1 PDLIM7 FGR SUCLA2 POP7 DSCC1 STING1 GK REXO5 TTF2 DNAJB11 SLC39A4 SLCO4A1 S100A12 ZEB2 GSTM4 ERI2 SUCNR1 PTMS FKBPL PTAFR RNF144B ESCO2 TPM4 ASF1B AQP9 PIMREG GOLPH3 EZH2 SPTSSA MRPL37 MRAS H2BC4 TTYH3 ADM NDST1 CETP RUMY4 EIF2S2 LDLRAD3 ALAS2 NUS1 HSPA1A NIBAN2 KLHL2 H4C9 MYO7A ACTR10 FLOT1 TMEM120A SQLE PSMD12 VDR HP TAGLN WDFY3 DNA2 KCNN3 ID1 CRYBB1 HAVCR2 POMP SH3GLB1 SYNGR2 PFKP HSPD1 FADS2 FABP5 TOP2A JDP2 KNL1 RAB10 RTCA LPCAT2 RAB31 GUK1 TK2 INTS14 HSPE1 CC2D2A PSEN2 TM9SF2 PIM3 RCN1 HMGCS1 KCNJ2 FEN1 ESPL1 CPNE8 PSAT1 PTPRJ CDKN2B MYBL2 OSCAR RGS19 HSP90AA1 KIF4A TTC7B RCAN1 NIBAN1 MGLL MGST1 RAB6A RFC3 SCD RBBP8 ADGRE1 IL31RA SHKBP1 CDKN2D XRN2 PNPLA1 MYO7B CENPL PHC2 PTPN1 RASGRP4 RRP12 MT2A TARS1 FHIP1B CLSPN SNX10 TOLLIP PVR SLC29A1 ANXA3 TRIM58 RAPGEF2 CALR FAH XYLB TYMS CDC20 IQCE ERI1 UFD1 PCBD1 PPARG CKAP2L HBA2 SNF8 YIPF1 CLIP1 GASK1B ELL2 DHFR PLPPR2 DLC1 TMEM167A ATP6V1C1 APOO GUCY1B1 NELFE MCEMP1 MS4A4A MELTF ASPM FCRL4 CASP7 PRC1 SLC16A3 DKC1 STAT3 CMTM5 OLFML2B P2RY1 HMGB3 CMTM6 DENND3 PGS1 NUDT16 MCM5 RRAGD TMED5 PSMG1 TNS4 NCAPH HBA1 TMT1B LMNB2 MAP1S MCTP2 AGPAT3 CALM3 VAV1 VDAC1 DYSF EAF1 ABLIM3 HDAC4 NLRC4 H1-5 CYP1B1 CSTB TREML4 STXBP2 CMAS TP53I3 B4GALT5 CYRIA ZNRF1 UTP11 SMCO4 ZNF267 H4C8 FICD PBK GTF3C4 BATF VMP1 NARF SLC25A25 LTBR PLK4 TNFRSF1B PTPN2 TFEC SH3TC1 HDLBP SH3PXD2B SPI1 NFE2L1 PGRMC1 DCC TRNP1 TK1 CFLAR PLSCR1 NT5DC2 SDC1 NECTIN2 RARS1 SLC35B1 BATF2 CIT LRRC25 IL15RA RAB29 LILRB2 RAB42 SIRPA ERG ETFB PLXNB2 KCNE1 CISD2 ITGB8 POP4 ACTB SPC24 TNS1 H2BC5 DIAPH3 HPRT1 TMEM53 H2AC6 TROAP GATA1 SLAMF8 DOCK1 H2AC14 CDK2 GOLIM4 CSTF2 S100A9 FFAR3 TBC1D12 YWHAH NME1 CDCA5 P4HA2 CD163L1 H3C10 AGFG1 SLC25A20 MSRB1 AP3D1 RUMY2 RALB STEAP4 PPA2 G6PC3 TAF4B H2BC9 RBM45 NUF2 MYBPC3 SPPL2A FSD1L PTX3 ASPHD2 LY96 IFNGR1 USP49 SKA3 MSMO1 MAPK10 CD14 IL6 METTL1 F5 CR1 LGALS3 IFIT1B GNB4 TMTC1 RASGEF1A LAT2 TRAIP SEC11C TEC PMVK F13A1 THAP2 FLT1 E2F1 UGGT2 SDC3 YBX3 PSMA6 PLPP2 SLC3A2 KIF14 NFKBIA TXNDC15 CANT1 SIGLEC14 FAM50A MRPL3 PELI1 IFT70A GGT5 TNIP1 SKA1 FPR1 RUSC2 EIF4E HPGD MGAT2 CGAS FFAR2 ST7 HK2 PPM1N AURKAIP1 CREG1 CFAP54 CAPRIN1 PRDX4 RAD54L SKAP2 VNN1 ITGA9 TICRR SIAE PNPLA6 MXD1 RNASE1 ETS2 P2RX4 TRIP12 HYAL3 GNPDA1 DARS2 PSRC1 CANX SPP1 LMO2 CREB5 ENPP2 PLB1 SSH2 ARHGAP31 APOL1 SMPDL3B DRAM1 KIF20A KIF13A NINJ1 LGALSL ZUP1 PLBD1 AHSA1 PPA1 RB1 TUBB6 SMPDL3A NAPG YWHAE CXCL13 PAK1IP1 LY6G6F LILRB5 WDR62 GYG1 ATP13A3 ACP3 ITGA7 POLR3G COTL1 CYBC1 NUCB1 NBN TOMM40L CLEC4D STK3 PRMT5 CDKN3 CCDC71L PPP4R1 ECT2 BAZ1A TIPE3 LMOD3 PRRG4 XIRP2 MKNK1 NOD2 NAIP SNX8 SLC2A5 ACER3 ZNF219 GSR SOCS3 ATF5 TCF19 TM6SF1 CRISPLD2 NFKB2 LRRC59 FBXO6 SLC39A1 CEACAM4 S100A3 TNFAIP6 EME1 CACYBP PAICS SLC31A2 MARCKS SPHK1 MYL9 UGP2 COMT CORO1C FAM184A ALDH3B1 CASP3 SETBP1 ERMN BRCA2 BOLA3 STOM CD274 DLGAP5 MAFG GNE THEMIS2 TPD52L2 E2F2 HPSE IRAK3 EIF4G1 ARSB TLR1 ATP11A TMED2 TNIP2 LHFPL2 YARS1 DSE F2R JAK3 CDC42BPA SRI NETO2 DPH3 IMPDH1 MMP12 SLAMF7 NEFH TRAFD1 TPST2 C2 CYSTM1 E2F7 LILRA5 CALU AP2S1 GPRIN3 LDLR B9D2 NPTN CYP19A1 GLUL BCL3 FUCA2 RBM47 PRR11 MAP3K8 MPDU1 HSCB MIOS ANXA5 AFMID S100A11 MAD2L2 STYXL1 RIN2 CKAP4 PGD SNRPA KIF3B NDUFAF1 EXO1 NDC80 LPAR1 SGO2 RAD51AP1 TMIGD3 CTSA PANX1 ADAP2 FAM20C CDK2AP1 SLC7A1 NASP ASAP3 TCAF2 RAC1 C17orf58 ADAMDEC1 KIF23 TNFRSF9 AUNIP CLU GLUD1 H2BC13 EBNA1BP2 KIF2C DPP3 ZMIZ1 STEAP3 GLO1 HSPA4 GPR35 RHBDF2 GRB10 SPARC NFKBIE H2BC11 SEC23B BTBD19 ADCY3 H2BC12 S100A10 ANKDD1A HBB CCR5 NABP2 WSB1 PDCL PLXNC1 POC1A SMAP2 CA12 SELENOS DERA UCHL3 PTGIR ANXA2 TPM3 ATP6AP2 CLTC ALDH1B1 LEPR PHTF1 TXNDC17 SLC43A2 POR ITPRIPL2 RAB13 HMOX1 SLC27A2 CENPF H2BC7 GRINA KNSTRN SDC4 DUSP3 MYOF LAIR2 PTGR1 SLC28A3 WDR41 NLN FKBP11 SECTM1 KEAP1 IDH1 PLK1 ENO1 POU5F1 AARS1 ATP2A2 SLC17A9 PRKCD
Column: 12879_2025_11957_MOESM1_ESM.xlsx-S6c_genes-Unnamed_2

Genes (1228): REST SIGLEC1 ZNF662 COL5A3 ZEB1 ATM ZNF154 CHIC2 ZFP14 ZBTB25 RBM20 RPL22 DOP1B RPL23A ZNF184 PRMT2 MPP7 CDR2 C2CD2 ZNF84 ZNF573 PLEKHA1 TESMIN RPLP2 RNF216 CAMSAP2 HEMK2 STK38 QRSL1 MAP3K1 C1QTNF3 KCNMB4 TRIM32 PASK ANKH ANKRD36C KLHL32 RPS27A ZNF540 CHD2 EPPK1 RPS5 KLHDC1 EPHX2 ZNF286A CREB1 SLC38A4 ZNF862 DKK3 C5orf63 SHPRH NIPBL ZNF831 ANKRD44 RMND5A MLLT6 FNBP4 LETMD1 SENP5 USP53 ANXA11 KDM3A AQP3 DGKA KIAA1671 ARHGAP5 RPS6KA5 TRMT11 ABLIM1 PARP16 SPNS3 ARHGAP32 NR4A2 AMMECR1 CYFIP2 RPL13A RPS11 ZNF616 BCL7A SLC7A6 ABI2 PPM1K AKAP9 RPS27 GRAP2 RPS18 FSIP2 DNASE1 ZNF860 HRK HSBP1L1 TCP11L2 KDM5B FAM171A1 MGA AKTIP LIX1 ANXA9 CRYZL1 SPDYE1 NFRKB ARRDC3 AKT3 SIRT4 ARHGAP15 DBF4B RPL9 TFB1M ATP8B1 SLC25A42 DPEP2 RPSA GSTM2 AFF3 WIPF1 GSE1 ZNF331 SMARCC2 RPS13 PAIP2B RIC8B HEATR4 RPL13 ZNF547 ZFP36L2 RPS12 CRB1 TRIM56 SLFN12L DIPK1A CD200R1 SERPINF1 CD6 MX1 RBM5 CYB5D1 ATF7IP2 CEP85L ZHX3 STRBP C5orf34 SVOPL FHL1 PPP3CC CARF IL11RA PLCB1 PMEPA1 CDHR3 OCM HABP4 TRAF3IP3 LINGO2 HLA-DOB ATXN7L1 FNTA ZNF83 ZNF138 PGAP2 INTS4 ZNF589 DDX24 ZBTB44 CLEC2D RPL14 ECHDC2 TSPAN18 PCSK5 LDHB DIS3L2 ZNF600 ZZZ3 MAL ZNF224 PCBP3 RPL34 THOC3 LRP6 ZMAT4 LIAS ACADSB PPWD1 MYH11 TNKS FAM222B GPRASP1 KRABD5 POU6F1 ADD3 TJP3 ENOSF1 LDAF1 PDE9A IL24 FOXN3 RTL10 MBNL1 FITM2 MARCHF9 STX17 VAMP1 RDH13 CATSPER2 TLDC2 TRDMT1 BBS9 CNST HERC1 BTN3A1 PAFAH2 SPTBN1 UBN2 SIRT5 RFTN1 PMEL TCEANC DUSP14 TMEM131L TCTN1 ZNF571 CD200 ENO2 NFX1 SLCO4C1 ZNF587B RETREG3 MSANTD2 FBXO46 ARHGEF6 ROPN1B TTC39B KRT73 ZNF337 PITPNC1 KRABD4 ACSM3 ZNF721 TYW1 TTC28 NKD1 PBXIP1 CD226 TGFBR1 SLC35E2B ZNF836 ALS2CL RPAIN CD1E CLK4 ALDH5A1 STARD9 PHF12 PUM1 SLC39A10 COG1 S1PR1 SIDT1 OSGEPL1 TRMT61B A2M ZNF528 LTBP3 ZNF304 CHST12 ZNF263 RPS2 ZNF443 RPS6KA2 LIPT2 HLA-DMB COMMD6 FHIT RPL41 MRFAP1L1 GOLGA8B ARK2C SH3PXD2A ZBTB18 FOXO1 CD40LG VSIG1 AKAP6 DOK6 SUSD3 ZSCAN16 ZNF91 TC2N ZNF345 CHMP7 PXYLP1 SPICE1 ITIH2 ZNF253 MBTD1 ZNF567 PSD4 RPUSD4 RPL27A CWF19L2 NR4A3 TSLIG3C EEF1A1 SPINK2 KANSL1 TRABD2A TCL1A BACH2 LDB2 PIBF1 KLRG1 MAP4K4 CCSER2 RIMKLB RPL35A BCL2 GANC KLF12 SLC25A30 TBC1D4 HEATR5B ZMYM1 FMNL3 PNISR ESYT2 SEC14L2 FAM111A HIVEP2 ZNF740 FAM229B NEFL P2RY10 PYROXD2 ZNF708 RBM43 UBE2D2 ME3 ADK QARS1 MPHOSPH8 KLHL28 ZNF568 KAT6B RGCC BNIP3 TNFRSF10A SEMA4D PLCL2 CTDSP2 RPL24 LPIN2 SEPTIN6 GALT CCL28 ITPKB JAK1 ST6GAL1 RPL5 PTCH1 RPL7 CYB561D1 CCDC191 ZNF667 SEMA4C KCNH8 NUCB2 PPIE NUDT3 ZFP3 RNF144A RPL39 RPL10 DHRS3 ZNF182 ITFG2 CHD6 ARMCX4 SMYD2 SF1 NSUN6 ERVK3-1 IMMP2L TSPYL1 ZNF280D LNX2 NFATC2 ARIH2 EDAR ZNF580 KLRF1 RPL23 ERCC6L2 PBX3 KIAA0319L PCYOX1L ALDH8A1 IKZF2 C11orf65 ATOSA ARID4A ZNF737 ZNF175 IL36A RABL2B VIPR1 CAMK1D MTR MOB3B TLE2 CYSLTR1 TSBP1 JADE1 ZNF33B XNDC1N SPEF2 DSC1 GLG1 PRKCA ZBED5 DOP1A CD3E CBY1 GTF2IRD2 BDH1 ANKRD36B ZNF766 RPL4 WDR89 ERBIN DPH5 METTL4 ARHGAP25 OARD1 ZNF599 TLR10 SLC40A1 ZNF559 NRCAM DAB1 KLF13 INPP4B TARBP1 DZIP3 EXOG LEPROTL1 METTL16 CD96 RABGAP1L KDF1 KCNQ5 PRDM2 CACNA2D3 KAT2B ZNF550 CCDC66 BACE2 ZBTB4 AXIN2 CENPC TTC21A ZNF692 POU5F1B METTL17 FGF9 ANKRD55 CLEC4C TDRD3 DISP1 TOP6BL CEP68 CYP46A1 SCAI ARHGAP9 MACROH2A2 EPB41 NPRL2 JADE2 NR1D2 RNPC3 STXBP5 ZNF429 ZNF266 NCALD GOLGA8A TMEM71 KBTBD3 TSC1 PCMTD2 ABHD15 BTG1 ZNF69 RPS23 HHAT BCL11B ZNF10 NMT2 MTA3 SLC4A7 GMCL1 ZNF284 WNT7A CA5B TMEM154 SIRPG CD52 CCDC93 OBSCN FRMPD3 FBXL17 RBMS3 CNKSR2 RPS17 SCML4 CYLD THEM4 FCGBP INPP4A COQ10A MCUB AASS PTPRK ABCB1 GCSAM BICRAL RPS6 LTK ERP27 TCF7 RIPOR2 PRKCH TNRC6C ELAPOR1 ZNF75D SNX22 KIAA1328 ZNF420 ZNF136 NREP HMG20A TMOD2 PKIA KLHL6 ZNF8 MAML2 TAMM41 EHBP1 CD5 TGDS MS4A1 CIITA PTPN4 MTRFR EML6 KYAT1 SMYD4 CD1B GPR183 BTN3A3 C2orf15 TRMT10B MUC20 TLE5 LBH SRSF5 DSTYK MFHAS1 NR3C2 MMS19 RPL21 SH3YL1 SLC16A10 IFT38 ABCA5 KAT14 ICA1L NAV2 ADAMTS1 VWA8 CREBL2 TATDN2 TGFBR2 CD3D ZNF480 CHURC1 HAVCR1 RPL11 ADAMTS4 UTRN EPN2 RAB37 ZNF548 GPC3 ANKRD18A TPCN1 PLXDC1 SEMA4F MYRIP TTLL3 CSGALNACT1 ZNF850 FAM169A BTN2A1 PYHIN1 TNRC6B CD3G EPHB6 GATAD1 DDX17 CNTNAP2 AAK1 RCAN3 CD1C ISM1 NPAT ADAMTS10 CA6 TRIM4 DLG2 BTN3A2 ABCD2 KAT6A ZNF544 FAM117B MAPKAPK5 RFX7 SORL1 VRK3 KATNAL2 CUZD1 OVGP1 SRPK2 WDR37 RBM6 ZBTB40 AK5 KIF2A CASP8AP2 ENPP5 MTUS1 SCN4A ZNF570 UPF3A RPL28 NIPAL3 KIZ ZNF875 BTBD8 ATRX ENC1 LEF1 APPBP2 ZNF891 ZNF397 ZDBF2 NBPF15 TTC39C TMEM65 CRYBG2 PCSK7 RPS8 CXCR4 LYPD3 TRANK1 ATP7A ABCG1 LY9 ZNF260 TESPA1 ZNF565 TMEM245 LYRM4 FOXJ3 TGIF2 YLPM1 CEP126 RPTOR RERE PIAS1 AMOT FLNB ITGA4 LIX1L KLHL24 ZNF500 RFFL TTN GIPR MAVS SORBS3 TNIK PWWP2A USP18 KRT72 ZBTB24 HPCAL4 RPS25 ABAT OCIAD2 RPL32 ZNF671 UBA52 HGSNAT PRSS23 RIC3 HYKK RABEP1 CENPV UBASH3A ZNF677 MSI2 SCNN1A FAM8A1 SCARA5 LDLRAD4 SPPL3 IFI44L FCRL1 ZNF561 HSF2 SMAD4 NFATC3 CNNM3 IPCEF1 SEPTIN1 SIAH3 PLEKHA2 CXorf65 EEF2K CACNB2 BEND5 ZNF235 ZNF609 NELL2 ARL4C FBXL20 SNRK RPS16 RETREG1 NRIP2 SAMD12 C9orf85 ZBTB37 NSD3 TOMM7 GPHRB MCMDC2 RPS20 LYRM9 RNASET2 DOCK8 ZNF234 RPL31 HERC3 GOLGA7B RPL38 EEA1 NVL ZNF395 PHC3 CDC14B NKTR TTC9 APPL2 DRC2 ZNF641 ZNF285 GKAP1 ZNF141 SKP1 CERKL SLC25A23 ZNF347 FBXW4 CNR2 GNB5 TET1 FLT3LG ACCS CCDC7 BCL9L EPHA4 ARHGAP12 PTPDC1 PDE7B RPL15 GGPS1 LRRC36 TMEM204 PRRT1 SLC38A1 DENND11 KLF3 PCDH1 MINDY2 OXNAD1 MTERF4 AMN1 ZBTB20 BKGD TMEM45B IL7R NCR3 NPIPB4 MYBL1 LNPEP P2RY8 CRLF3 KRT2 PPFIBP1 IGIP NIN TBX21 GARRE1 ERCC6 S100PBP YY1 PTER RPRD2 ANKRA2 GPR18 ADPRM STX16 RPS14 ZBED11 ZNF275 MTMR8 MAP4K2 TRIM44 NBPF11 FGFR2 CCNT1 EPC1 ZNF791 LRRN3 MAST4 TAF15 NEK1 ACVR2B GPM6A FAM162A GATAD2B ZNF512 ZNF33A ZNF827 MYCBP2 SYNE1 RPS7 PLD4 NDRG2 SOCS7 VPREB3 KLHL3 RPS4X SLC18B1 ASB9 UBXN7 IGF1R ACACB KPNA5 LRATD2 IL2 APBB1 SSBP3 ZNF248 RPL12 COL6A2 RHOH PTPRS PMFBP1 MAPRE2 NR3C1 TNFAIP8 TMEM268 SLC12A6 STAT5B NFATC2IP NLRC3 TMEM52B PGM2L1 NUB1 HPGDS KDM7A CRBN SESN3 EMSY GABPB2 DYNC2I1 ZCCHC18 EXPH5 ZNF283 GCC2 ZNF681 GAL3ST4 CLMB RNF43 SPOP N4BP2L1 SUPT3H OR2A7 CRIP3 MAN1C1 MLLT3 ZMAT1 CLNK MPRIP CHI3L2 CCR6 OGA AKAP17A KLHL20 FAM117A RPS3 DEF6 DIDO1 KIFAP3 DGKE N4BP2L2 NMUR1 ATXN7 CYB561A3 KLF8 ELP2 ADAM23 APEX1 DDX42 RYK LDLRAP1 SBK1 ERCC5 RPS29 CNPY4 FXYD7 ABCB7 ODF2L RPS26 RPS28 ZFP30 RPS21 ZC3H6 KIAA0040 MEF2C ZNF287 EEIG1 SALL2 MARF1 TENM1 TGFBR3 CCDC141 PHLDB3 RPL37A ITM2A SYNRG MIDEAS DEPDC7 CFAP36 ACSF2 TGFB1 RPL30 MYO3B TMC8 CD160 TCF4 TMEM116 NUBPL CYTH1 GSTK1 ABRAXAS1 LIPT1 CCDC102B NR2C2 TMEM63A KLRB1 COL19A1 WDR82 ZC3HAV1 CTC1 RPL27 ZFP90 RPL3 KLRC3 PZP ZNF585A EPHB1 VIT MFSD8 ASAH2B NLRP1 GRIP1 DNMT3A TSHZ1 POFUT3 RPS3A SMAD2 CASK DNAH6 TTC12 ANXA2R ZNF577 MFGE8 COL10A1 DIP2C ZNF680 SDCCAG8 CAMK4 SHISAL2A EFCAB5 ARRDC2 ANKRD26 ZC4H2 FAM227B CCM2 IFI44 NOG PGRMC2 SPDYE2 PIP5K1B DPH6 DOCK10 KDM2B PYGO2 HMBOX1 PLN CTCF RPL19 TRAT1 RASSF3 AGO3 VPS26B MAGEE1 RPL6 ANKZF1 KCNC4 DNHD1 TSEN54 IL23A GIMAP2 ITPR1 ZSCAN30 NET1 ZDHHC24 MBD5 MED28 ADAMTS6 BBX ZNF563 TTC3 MGAT4A FGD1 RFX3 CBX4 HMGN3 CHRM3 AKAP11 FNBP1 MSL2 ZNF14 TAGAP GDF11 ZC3H12D JAKMIP2 EPHX1 ZFP62 RORC ZNF880 CLEC17A ZNF786 PDZD4 TASP1 MORN3 CERK PHF3 PLAAT4 AKAP7 ADNP STAU2 KLRK1 SLC22A5 VAMP2 BCL11A PCNX2 RPS15A CDK13 SENP7 ARMCX5 CEACAM21 SPON1 P3H2 DNTT RNF125 JRK GTF2IRD2B ACMSD KMT2A ZNF318 PECR ZMYND11 HERPUD2 ZNF506 GON4L BRWD1 AMIGO1 GAPT NHERF1 IFIT1 ZNF439 STXBP4 FCER1A IRF2BP2 ELAPOR2 ZNF383 ATG16L1 ITGB7 DNASE1L3 SSBP2 AMY2B EVL AXL SAMD3 DCAF5 TOM1L2 RBM33 MLXIP DENND2D STK4 SNX29 PPOX ORC4 PPP1R21 TAB2 NOL9 SERINC5 POLH ZNF264 RASSF7 FCMR ASH1L LGR6 IL16 IFT54 RBL2 C12orf42 CDKN1B PIGL CLYBL TPRG1L EIF4B ZNF652 INPP5D RPL36 ZMYM3 PACS1 STN1 ZSCAN26 NPIPB15 DUSP2 SUN2 RPL37 ADHFE1 MRTFB TANC2 ZNF483 TSGA10 CTSF PLCL1 SLFN5 COA1 GSTM3 DOCK9 SPTAN1 USP9Y ZNF552 ZNF135 SETD1B ETS1 ACAD10 SETD2 ARRDC5 SURF6 HDAC9 ZNF44 PRR4 SOX6 ZNF566 URI1 TPP2 TTC21B SNED1 HELQ GCNT4 GATA3 GTPBP10 SFI1 CUBN TIFAB ZNF844 EZH1 FSTL4 CAMK2G AASDH LTB SKAP1 ABTB3 PPP1R2 ADGRE3 ZNF823 MACROD2 SUCLG2 PLAG1 FAM153A NIBAN3 SH3KBP1 SIRAL2 CEP78 CRTC1 AFG2A GJB6 PDE7A CBR4 RASSF1 RPLP1 LRRC75A BORCS5 PLCG1 HVCN1 PPP1R3E SHLD1 FOXP1 MORC2 SH2D1A
Column: 12879_2025_11957_MOESM1_ESM.xlsx-S6c_genes-Unnamed_72

Genes (1228): KLRC3 TLR10 NR3C1 ZNF559 KLF13 RPL14 NSUN6 CRYZL1 ORC4 FCMR SLFN5 ZNF480 CLMB FOXO1 ZNF318 BEND5 PDE7A SORBS3 ISM1 GLG1 UBA52 PHF12 CAMK1D HPGDS ZNF420 CERKL EEF2K TGFBR1 APEX1 LIAS ADAMTS4 TRIM32 DCAF5 PIGL MAPRE2 PCNX2 ETS1 RASSF7 CYSLTR1 NFATC2 RETREG3 PARP16 CLK4 CCNT1 CTC1 ODF2L OGA QRSL1 ZNF791 NREP CXCR4 FGF9 SIAH3 SLC38A1 DOCK8 MYRIP RPLP1 ABI2 DIPK1A ITPKB RPL12 RPS12 NIPBL ZNF880 SPDYE2 CNNM3 TFB1M RPL4 GAL3ST4 ZNF33B ADGRE3 ZNF662 ZNF83 KLHL6 DGKA MBTD1 RNASET2 PPM1K ANKRD55 RPL23A CCDC102B ENPP5 SMYD2 ZNF395 TET1 OCIAD2 RPS6 MYCBP2 GMCL1 ADAMTS10 ZNF708 COG1 PPWD1 TOMM7 ZNF500 ZNF823 MCUB ZZZ3 TTC39B EDAR KYAT1 ATRX DOP1B ITFG2 ZNF483 ZNF331 CNTNAP2 GGPS1 CHD2 TMOD2 TSHZ1 TNIK PPP3CC ATP8B1 FGD1 KLRK1 STXBP4 SMAD2 CCR6 KLF12 METTL17 ATF7IP2 RPS14 ZNF512 PUM1 KRABD4 BDH1 MARF1 ATP7A AGO3 CCDC93 MTRFR ERCC6 GPR183 TMEM116 TAF15 MFHAS1 LDAF1 MUC20 CENPC BCL11A RBM20 GKAP1 RPS11 NIBAN3 DNMT3A GCC2 BACH2 CIITA SMYD4 AKAP7 SIRAL2 IL24 GCSAM ITM2A DISP1 EEF1A1 SNX29 RDH13 PRMT2 TMEM45B KDM3A ZNF567 ZBTB18 ANKRD44 INPP4B PDE7B HERC1 VPS26B TNKS UPF3A ELAPOR2 ABCG1 RBMS3 KCNC4 CYTH1 FLT3LG BNIP3 RPSA CD1B CUBN TRMT11 LNX2 DPEP2 MACROD2 ABCA5 EML6 TRIM44 PCSK5 RASSF3 ARL4C SENP5 RNF144A ZNF136 KRT2 LETMD1 IL36A TGFBR3 DSTYK CD1E DEF6 PDE9A RPS7 TOP6BL C9orf85 PPP1R21 TNFAIP8 SPTAN1 RPL22 NMT2 ZBED11 LPIN2 OSGEPL1 RPL36 KAT6A COA1 IL11RA TTC39C MRFAP1L1 MLLT3 ZNF439 DNTT TCL1A PDZD4 GRIP1 RNF43 CNST EXPH5 RPS21 ZNF568 CRTC1 RBM5 SALL2 POLH HVCN1 TRAT1 ZNF565 DDX24 NUB1 TLE2 ZNF283 KIAA0040 PYGO2 ZNF599 LRATD2 TCTN1 ENO2 BCL9L ZNF235 TYW1 ABTB3 TGFB1 BORCS5 HELQ ZNF429 LEF1 RASSF1 KDF1 IFT38 NRIP2 CEP78 CD96 RPL35A RHOH TSC1 TTC9 ZNF740 ZNF577 PKIA C2CD2 IL2 KLHDC1 NR1D2 DNASE1L3 LNPEP DOCK9 C11orf65 EEA1 S100PBP CLNK RPS5 CAMK2G MED28 ABCB1 RABL2B TSEN54 ZNF552 RPL37A KCNMB4 PLCB1 TRMT10B SRPK2 RETREG1 TRANK1 BTN3A2 ZNF844 ZNF286A HLA-DMB SFI1 AKTIP SUPT3H LIX1L ARHGAP15 KRT72 SHPRH ZNF69 INPP4A LTK ZNF681 TTLL3 GIMAP2 SHISAL2A CARF FNBP4 ZMYM3 GPC3 MSL2 BCL11B CDHR3 SKP1 TRDMT1 ZNF862 ZNF786 MLXIP SLFN12L DKK3 FSIP2 MOB3B LRRN3 SCARA5 YY1 ERCC5 STRBP LIPT1 HEMK2 ANXA9 TRABD2A EPHX1 TGDS SLC39A10 KLHL28 DENND2D EPHB1 ZNF182 SPTBN1 VWA8 ZNF550 RPS8 KLF8 FAM227B PSD4 HAVCR1 ACSF2 DOCK10 ANKRD18A PPIE RPS2 ARHGAP9 TNFRSF10A RPL41 ABRAXAS1 ANKZF1 PRDM2 RBM43 ADAMTS6 DDX42 CD40LG GATA3 MAP4K4 MTR LRRC75A NET1 CBY1 MSANTD2 CWF19L2 SLC25A30 KLF3 RPS28 INTS4 BBX RFX3 ZNF547 RPL7 ZNF304 RPS20 SCNN1A RPS27 AKAP9 VSIG1 FSTL4 TMEM52B MFSD8 PTER CAMK4 RFTN1 RPS6KA2 TAMM41 ZNF721 TARBP1 RMND5A IFT54 TGFBR2 RBM33 TRAF3IP3 ZMAT1 ASB9 FOXJ3 ACCS AASDH RBM6 HIVEP2 SLC35E2B ZNF831 URI1 PTPRS SPINK2 ZNF44 CD52 MRTFB SYNRG MTA3 PLEKHA2 CASK INPP5D BBS9 MAST4 ATM IMMP2L FBXL17 YLPM1 CEACAM21 CD226 STK4 ZNF641 RPL9 TMEM245 RCAN3 MTMR8 ZNF585A BCL7A JAKMIP2 BICRAL HSBP1L1 ADHFE1 PLAAT4 ANKRD36B SRSF5 CDC14B ZNF573 TRMT61B PLN METTL16 PLAG1 MX1 GPHRB ZNF8 GJB6 NELL2 ABCB7 P2RY10 RPL27 RPL37 ZBTB24 WIPF1 TSPAN18 ERVK3-1 RPL38 NRCAM N4BP2L1 DHRS3 TIFAB ZMYM1 ERBIN SERINC5 NFATC2IP SEMA4F SUCLG2 FAM171A1 ZNF266 SPICE1 FAM153A ZNF234 ELP2 RPS18 FLNB KCNQ5 ARIH2 TTC3 FAM117B KDM2B THOC3 TCF4 GPRASP1 NAV2 IRF2BP2 RNPC3 HERC3 N4BP2L2 KIAA0319L TSGA10 RNF216 AMIGO1 SLC38A4 ZBTB40 KLRG1 BTN2A1 MSI2 ATXN7L1 EPPK1 PTPDC1 CEP126 TESMIN GANC ZNF347 APPBP2 MFGE8 CFAP36 NPRL2 RPL23 ZNF891 CAMSAP2 EIF4B ARHGAP5 CRIP3 JADE1 SH3YL1 MAN1C1 CHURC1 MMS19 PLCL2 OR2A7 VAMP1 LY9 CACNB2 PIAS1 ECHDC2 NFATC3 ZNF692 TRIM4 DAB1 DUSP2 ZNF284 TPCN1 CHD6 COQ10A ZNF677 CLEC2D NFRKB EPN2 VAMP2 ROPN1B CDKN1B USP18 ZC4H2 SLC12A6 KAT6B WDR82 CLEC17A TSBP1 LYRM4 FBXO46 NUDT3 RPS16 KIAA1328 CD160 ACAD10 TSLIG3C METTL4 CENPV SLC18B1 RIC3 ZHX3 GATAD2B ZNF397 KBTBD3 KPNA5 GOLGA8A TENM1 RABGAP1L CACNA2D3 ZNF737 CRYBG2 ZNF75D ZNF14 RIMKLB ADD3 RIPOR2 KRABD5 SNX22 STX16 AFG2A NBPF15 ZC3H12D COL5A3 CTSF TNRC6B PYROXD2 SEC14L2 AAK1 MORN3 PAFAH2 LRP6 RIC8B PGM2L1 PBXIP1 SIRPG STAT5B DBF4B NIPAL3 MAVS ZNF383 SYNE1 REST TRIM56 PPFIBP1 MPRIP CTCF POU6F1 JADE2 RFFL EFCAB5 TAGAP TMEM268 RPAIN ADAMTS1 PIP5K1B ITIH2 ZBTB4 ZNF548 NPIPB4 PWWP2A RPL11 RPS26 GNB5 ESYT2 P3H2 CREBL2 ACADSB SETD2 ARHGAP25 SPDYE1 DSC1 SPON1 CA6 TDRD3 ARHGAP32 CDR2 IFI44L OXNAD1 GOLGA8B NOG BCL2 MAP3K1 PTPRK CBR4 IGIP CASP8AP2 ZMAT4 PTPN4 ERP27 SENP7 MACROH2A2 PGRMC2 ZNF561 MBD5 PITPNC1 CD3G DNHD1 HMGN3 HERPUD2 TJP3 ARID4A ZBTB20 SSBP2 PHLDB3 DGKE ZFP30 MINDY2 CYB561D1 FITM2 C12orf42 AMMECR1 ANXA2R ABAT TASP1 WDR37 PRKCH AMOT SERPINF1 ME3 SDCCAG8 JAK1 ZNF609 GAPT RPL34 CCM2 KDM7A LGR6 CRLF3 SEPTIN1 ZNF141 CRBN PRKCA RPS25 EPHB6 ZFP36L2 ZNF528 CHIC2 ANKH ATXN7 MIDEAS RPL3 MARCHF9 FGFR2 ITGA4 DENND11 FAM169A FXYD7 PMEPA1 IFIT1 JRK PNISR WNT7A CCL28 SLC16A10 HGSNAT C5orf34 PCDH1 RPL6 SEMA4C RYK ZNF600 VPREB3 PMFBP1 ARRDC5 ARMCX4 ZNF253 MTERF4 STX17 APBB1 FAM117A RPL5 TNRC6C ZNF875 SIDT1 GTPBP10 SIRT4 FCRL1 FAM229B ZNF91 UBE2D2 GSTK1 RTL10 ZNF836 GSTM2 RPS4X FCER1A ARMCX5 CYP46A1 CD1C SOCS7 ENOSF1 ASH1L PCBP3 ZSCAN26 CTDSP2 GPM6A SLC4A7 ARK2C NR3C2 DIP2C NBPF11 KCNH8 RPL21 PPOX ERCC6L2 RORC MCMDC2 CCDC191 IFI44 ZC3H6 NLRP1 KIF2A THEM4 IL7R PRRT1 LEPROTL1 SLC22A5 GSTM3 ZNF652 MAPKAPK5 LDHB RGCC PLEKHA1 RPL13 EPB41 MAP4K2 HMBOX1 ZNF224 TMEM131L RPL13A ZBED5 ZDBF2 MAGEE1 SURF6 CYB5D1 MTUS1 AKT3 SEMA4D PHF3 ADNP ACSM3 CREB1 C1QTNF3 ACMSD LYRM9 IPCEF1 CXorf65 CCDC66 LDB2 TAB2 ZNF566 GCNT4 CHST12 TOM1L2 ABHD15 ZNF827 POU5F1B SLC40A1 LIPT2 ZCCHC18 TSPYL1 SH3PXD2A FMNL3 CEP68 DIS3L2 MYH11 SKAP1 TMEM204 ZNF766 ZNF544 ZNF667 MEF2C CLYBL TMC8 NEK1 HABP4 STAU2 CDK13 RPS3 TCEANC RPS15A QARS1 CNKSR2 RAB37 LYPD3 HDAC9 CRB1 CBX4 TPRG1L KATNAL2 NEFL PAIP2B LTBP3 MBNL1 GARRE1 FNTA COL6A2 ZEB1 ACVR2B ZNF154 CSGALNACT1 GATAD1 FHIT PLCL1 SUN2 ARHGAP12 KLRF1 ICA1L NFX1 CUZD1 POLR2J3 MYBL1 ZNF33A PLD4 TANC2 POFUT3 GALT P2RY8 S1PR1 APPL2 RPL30 EMSY ZNF850 TMEM154 SETD1B HRK EEIG1 GTF2IRD2B NDRG2 KLHL32 HEATR5B OCM ADK ZNF287 ZNF337 ZNF175 ZFP62 GABPB2 LDLRAP1 CD200R1 PPP1R2 TCF7 KLHL3 FAM222B SHLD1 PBX3 COMMD6 KAT14 AMN1 TTN HYKK TTC21B ZNF589 RPS13 ZNF540 AKAP11 CCDC141 C2orf15 ALS2CL MPP7 DDX17 ACACB GDF11 NOL9 MPHOSPH8 ANKRD26 AASS ARRDC3 UTRN LRRC36 DZIP3 LDLRAD4 DEPDC7 CD5 ALDH8A1 SH3KBP1 RPL32 ATOSA VRK3 FBXW4 KRT73 RPS17 CD3E HSF2 NR4A2 ZNF680 RPL10 SORL1 BTN3A3 ZFP3 MGAT4A C5orf63 VIPR1 SLC7A6 RABEP1 TC2N ZC3HAV1 HMG20A CHRM3 ATG16L1 TGIF2 RPL27A AKAP17A CATSPER2 SIGLEC1 ITPR1 SNRK IGF1R RPL39 DNAH6 ZNF135 ADPRM TBC1D4 ZBTB25 ZNF345 DUSP14 DIDO1 OVGP1 PYHIN1 RPL28 SAMD3 USP9Y DLG2 FNBP1 CYFIP2 ANKRA2 ELAPOR1 SIRT5 CHI3L2 SUSD3 ZFP90 IL16 RFX7 EPC1 VIT GSE1 CCDC7 TBX21 RBL2 MORC2 TLE5 ZNF570 RNF125 SPNS3 PMEL PZP RERE UBASH3A LTB NVL SF1 PXYLP1 PACS1 IKZF2 NR4A3 KLHL24 DOP1A BKGD A2M CLEC4C ZBTB44 PLXDC1 TESPA1 CEP85L ZNF84 EXOG COL19A1 GRAP2 DYNC2I1 GPR18 SH2D1A ZNF248 MYO3B PRR4 SMAD4 KIAA1671 ENC1 MLLT6 SNED1 COL10A1 ZSCAN30 ZNF580 KLHL20 ST6GAL1 SPEF2 SCN4A TTC12 ARRDC2 CCSER2 PCSK7 UBN2 ZNF263 USP53 FCGBP SLC25A42 PASK SAMD12 SPPL3 PCYOX1L ANXA11 SCML4 RPRD2 PPP1R3E NIN MAML2 BTBD8 SVOPL CHMP7 KLRB1 SLCO4C1 GON4L ZSCAN16 PGAP2 CD200 FHL1 TMEM63A DPH6 AK5 ALDH5A1 BTG1 RPS3A WDR89 SPOP NSD3 HLA-DOB PTCH1 ZNF184 PRSS23 GTF2IRD2 ZNF280D PHC3 KIZ NKTR ITGB7 STXBP5 RPL31 EPHA4 ZNF138 ZNF285 TLDC2 RPS29 NCR3 NUCB2 ADAM23 EVL HPCAL4 NPAT BACE2 CYB561A3 FOXP1 ZNF264 ZBTB37 KDM5B HEATR4 DOK6 FAM8A1 LIX1 ZNF443 SOX6 FAM111A SEPTIN6 ANKRD36C ABCD2 AKAP6 ZNF563 AXL ZNF260 TMEM65 ZNF571 RPS27A AMY2B CA5B PIBF1 RPL24 ZNF587B TPP2 OBSCN LINGO2 RPS23 NPIPB15 TCP11L2 RPL19 RPLP2 SLC25A23 FAM162A CYLD RPS6KA5 TATDN2 SESN3 IL23A ZMYND11 FBXL20 ZNF671 OARD1 TMEM71 SCAI KANSL1 MGA ARHGEF6 GIPR SSBP3 MAL HHAT ABLIM1 LBH TTC21A ZFP14 ZDHHC24 KIFAP3 STK38 AFF3 NR2C2 PCMTD2 AQP3 NLRC3 BRWD1 PLCG1 FRMPD3 ZNF275 DNASE1 SMARCC2 PECR STARD9 ZNF506 NCALD CNR2 RPL15 CD6 NKD1 DRC2 CERK EZH1 STN1 NUBPL DPH5 NMUR1 ASAH2B CD3D FOXN3 RPTOR CNPY4 EHBP1 GOLGA7B AXIN2 EPHX2 KMT2A KAT2B BTN3A1 ZNF10 RPUSD4 ZNF616 SBK1 NHERF1 ZNF860 TTC28 UBXN7 MS4A1
Column: 12879_2025_11957_MOESM1_ESM.xlsx-S6c_genes-Unnamed_73

Paper: PMC12590845 (part 2 of 4)
